Gene lists read by software from the paper's tables and supplementary files (Rummagene). Names were converted to human gene symbols, whatever the organism studied; row order is not kept.

Genes (11): CD34, ITGB1, RUNX2, NGFR, THY1, BGLAP, ALPL, ACAN, NT5E, ICAM1, LPL
Column: 13075_2022_Article_2910.nxml--Primer
Caption: publication of the original article [1], the authors identified typographical errors in PPARγ and CD**2**  Primers sequences used in the studyALPLRUNX2OCNACANLPLPPARγTHY1CD34CD73CD271CD54CD2918S

Paper: PMC9508775
